Paper: PMC10757638
Gene lists read by software from the paper's tables and supplementary files (Rummagene). Names were converted to human gene symbols, whatever the organism studied; row order is not kept.

Column: Table_2.xlsx-Supplementary_Table_2_lysosome-lysosome
Caption: Click here for additional data file
Genes (871): ABCA1 ABCA13 ABCA2 ABCA3 ABCA5 ABCB6 ABCB9 ABCC10 ABCD1 ABCD4 ABHD6 ACAN ACE ACLY ACP2 ACP3 ACP4 ACP5 ACTR10 ACTR2 ADA ADA2 ADAM8 ADORA2B ADRB2 AGA AGRN AHNAK AKR1B10 AKTIP ANK2 ANK3 ANKFY1 ANKRD27 ANPEP ANXA11 ANXA2 ANXA6 AP1B1 AP1G1 AP1M1 AP1M2 AP1S1 AP1S2 AP1S3 AP2A1 AP2A2 AP2B1 AP2M1 AP2S1 AP3B1 AP3D1 AP3M1 AP4M1 AP5B1 AP5M1 AP5S1 APOB ARG1 ARHGAP45 ARL8A ARL8B ARRB1 ARRDC3 ARSA ARSB ARSD ARSG ARSK ASAH1 ASB15 ASS1 ATG14 ATG16L1 ATP10B ATP11A ATP11B ATP11C ATP13A2 ATP6AP1 ATP6AP2 ATP6V0A1 ATP6V0A2 ATP6V0A4 ATP6V0B ATP6V0C ATP6V0D1 ATP6V0D2 ATP6V0E1 ATP6V0E2 ATP6V1A ATP6V1B2 ATP6V1C1 ATP6V1C2 ATP6V1D ATP6V1E1 ATP6V1F ATP6V1G1 ATP6V1H ATP8A1 ATRAID AZU1 B2M B4GALT1 BACE1 BBC3 BCAN BCL10 BECN1 BECN2 BGN BIN1 BLOC1S1 BLOC1S2 BLOC1S3 BLOC1S4 BLOC1S5 BLOC1S6 BORCS5 BORCS6 BORCS7 BORCS8 BPI BRI3 BST2 BTK C3 C3AR1 C6orf120 C9orf72 CACNG2 CACNG3 CACNG4 CACNG5 CACNG7 CACNG8 CALCRL CALR CAP1 CAPN1 CAPN2 CAT CBL CBLIF CCDC91 CCT2 CCT8 CCZ1 CCZ1B CD164 CD1B CD1C CD1D CD1E CD34 CD63 CD68 CD74 CD81 CDC50A CDIP1 CDX2 CEACAM6 CEACAM8 CFTR CHGA CHID1 CHIT1 CHMP1A CHMP1B CHMP2A CHMP2B CHMP3 CHMP4A CHMP4B CHMP4C CHMP5 CHMP6 CHMP7 CKAP4 CLCN3 CLCN4 CLCN5 CLCN6 CLCN7 CLEC16A CLN3 CLN5 CLN6 CLN8 CLNK CLTA CLTC CLU CLVS1 CLVS2 CMTM6 COL6A1 CORO1A CP CPLX2 CPNE1 CPNE3 CPPED1 CPQ CREG1 CRHBP CRYAB CRYBA1 CSF3 CSF3R CSPG4 CSPG5 CST7 CTBS CTNS CTSA CTSB CTSC CTSD CTSF CTSG CTSH CTSK CTSL CTSO CTSS CTSV CTSW CTSZ CUBN CXCR2 CXCR4 CYB561 CYB561A3 CYB5R3 CYBRD1 DAB2 DAGLB DCN DDOST DEF8 DEFA1 DEFA3 DEFA4 DENND3 DEPDC5 DNAJC13 DNAJC3 DNAJC5 DNASE2 DNASE2B DOC2A DPP4 DPP7 DRAM1 DRAM2 DSN1 DTX3L DYNC1H1 DYNC1LI2 ECE1 EEF1A1 EEF1A2 EGF EHD3 ELANE ELAPOR1 ELAPOR2 ENPEP ENPP1 ENTPD4 EPDR1 EPG5 EVA1A FABP5 FAF2 FASLG FCER1A FFAR4 FHIP1B FLCN FLOT1 FMOD FNBP1 FNIP1 FNIP2 FPR1 FRK FTH1 FTL FUCA1 FUCA2 FYCO1 GAA GABARAP GAK GALC GALNS GBA1 GC GCA GCC2 GDAP2 GDI2 GFAP GGA3 GGH GIMAP5 GLA GLB1 GLB1L GLB1L2 GLB1L3 GLIPR1 GLMP GM2A GNA11 GNAI1 GNAI3 GNAQ GNB1 GNB2 GNB4 GNLY GNPTAB GNPTG GNS GOPC GPC1 GPC2 GPC3 GPC4 GPC5 GPC6 GPLD1 GPR137 GPR137B GPR137C GPR143 GPR15LG GPRASP1 GRIN2B GRN GRP GUSB GYG1 GZMB GZMH HAP1 HAS2 HCK HDAC6 HEBP2 HEXA HEXB HFE HGS HGSNAT HLA-DMA HLA-DMB HLA-DOA HLA-DOB HLA-DPA1 HLA-DPB1 HLA-DQA1 HLA-DQA2 HLA-DQB1 HLA-DQB2 HLA-DRA HLA-DRB1 HLA-DRB3 HLA-DRB4 HLA-DRB5 HLA-F HMGXB4 HOOK1 HOOK2 HOOK3 HPS1 HPS4 HPS6 HPSE HRG HRNR HSD17B1 HSP90AA1 HSPA8 HSPG2 HYAL1 HYAL2 HYAL3 IDS IDUA IFI30 IFITM1 IFITM2 IFITM3 IFNAR1 IL1B IL4I1 IMPDH1 INSR IRAG2 IRGM IST1 ITFG2 ITM2C KCNE1 KCNE2 KCNQ1 KERA KICS2 KIF13A KIF5B KIT KLC2 KLHL22 KPTN KXD1 LAMP1 LAMP2 LAMP3 LAMP5 LAMTOR1 LAMTOR2 LAMTOR3 LAMTOR4 LAMTOR5 LAPTM4A LAPTM4B LAPTM5 LARS1 LAT LAT2 LDLR LGMN LHCGR LIPA LITAF LITAFD LMBRD1 LNPEP LPCAT1 LRBA LRP1 LRP2 LRRC8A LRRC8E LRRK2 LUM LYN LYSET LYST LYZ M6PR MAGT1 MAN2B1 MAN2B2 MANBA MAP1LC3A MAP6 MAPK1 MARCHF1 MARCHF2 MARCHF3 MARCHF8 MARCHF9 MBTPS1 MCOLN1 MCOLN3 MEAK7 MFSD1 MFSD12 MFSD8 MGRN1 MGST1 MILR1 MINAR2 MIOS MLC1 MMD MNDA MPO MPZ MREG MRGPRX2 MTM1 MTOR MVB12A MYH9 MYL11 MYO5A MYO6 MYO7A NAAA NAGA NAGLU NAGPA NAPG NAPRT NAPSA NBR1 NCAN NCF1 NCF2 NCF4 NCOA4 NCSTN NDEL1 NDP NDUFC2 NEDD4 NEU1 NEU2 NEU3 NEU4 NFAM1 NHLRC3 NKG7 NPC1 NPC2 NPRL2 NPRL3 NR4A3 NSF NSG1 NSG2 OCA2 OCIAD1 OCIAD2 OCLN OCRL OGN OMD ORM2 OSTM1 P2RX4 P2RX7 PA2G4 PADI2 PAX2 PCDHGA3 PCSK9 PCYOX1 PDE1C PDGFRB PGAP6 PI4K2A PI4KB PIGR PIK3C3 PIK3CD PIK3CG PIK3R4 PIKFYVE PINK1 PIP4K2A PIP4K2B PIP4P1 PIP4P2 PLA2G10 PLA2G15 PLA2G3 PLA2G4E PLA2G5 PLAAT1 PLAAT3 PLAC8 PLBD1 PLBD2 PLD1 PLD3 PLEKHF1 PLEKHF2 PLEKHM1 PLEKHM2 POFUT3 PON2 PPP3CB PPT1 PPT2 PRCP PRDX6 PRELP PRF1 PRKCD PRKN PRSS16 PRSS2 PRSS57 PRTN3 PSAP PSAPL1 PSEN1 PSEN2 PSMD1 PTGDR PTGDS PTGES2 PXK PYCARD PYGB RAB12 RAB14 RAB20 RAB27A RAB2A RAB34 RAB37 RAB38 RAB39A RAB3A RAB3D RAB44 RAB5C RAB7A RAB7B RAB9A RAB9B RABGEF1 RAMP2 RAMP3 RAP1B RASGRP1 RB1CC1 RBSN RDH14 RETN RHEB RHOB RILP RMC1 RNASE2 RNASE3 RNASE6 RNASEK RNASET2 RNF128 RNF13 RNF152 RNF167 RNF183 RNF19B ROCK2 RPS6KC1 RPTOR RRAGA RRAGB RRAGC RRAGD RTN4 RUBCN RUBCNL S100A13 S100A7 SCARB1 SCARB2 SCN11A SCYL2 SDC1 SDC2 SDC3 SDC4 SDCBP SEC13 SEH1L SERPINA3 SERPINB1 SERPINB13 SERPINB3 SFTPB SFTPD SGSH SH3BP4 SHKBP1 SIAE SIDT1 SIDT2 SLC11A1 SLC11A2 SLC12A4 SLC15A3 SLC15A4 SLC17A5 SLC17A9 SLC18A2 SLC26A11 SLC29A3 SLC2A6 SLC2A8 SLC30A2 SLC30A3 SLC30A4 SLC31A2 SLC35F6 SLC36A1 SLC36A4 SLC37A3 SLC38A7 SLC38A9 SLC39A14 SLC39A8 SLC3A2 SLC44A2 SLC45A2 SLC46A3 SLC48A1 SLC49A4 SLC66A1 SLC7A14 SLC7A5 SLCO2A1 SLCO4C1 SMPD1 SNAP23 SNAP29 SNAPIN SNCA SNX1 SNX14 SNX16 SNX2 SNX27 SNX6 SOD1 SORL1 SORT1 SPAAR SPACA7 SPAG9 SPG11 SPHK2 SPNS1 SPPL2A SPPL2B SPPL2C SQSTM1 SRC SRGN SRPX STARD3 STARD3NL STK11IP STOM STS STX3 STX7 STX8 STXBP2 SULT1C2 SURF4 SYK SYNGR1 SYT11 SYT7 SYTL4 SZT2 TAB2 TASL TCIRG1 TCN2 TECPR1 TFEB TGFBRAP1 TIAL1 TINAG TINAGL1 TLR3 TLR7 TLR8 TLR9 TM4SF5 TM6SF1 TM9SF1 TMBIM1 TMEM106B TMEM150C TMEM165 TMEM175 TMEM179B TMEM192 TMEM25 TMEM45B TMEM59 TMEM63A TMEM74 TMEM79 TMEM9 TMEM97 TMEM9B TNFAIP3 TOLLIP TOM1 TOM1L1 TPCN1 TPCN2 TPP1 TRAF3IP3 TRAK1 TRAPPC1 TREX1 TRIM17 TRIM23 TRIM29 TRIP10 TRPM2 TSC2 TSG101 TSLIG3A TSPAN1 TTR TUBB TUBB4B TXNDC5 TYR UBA1 UBA52 UBXN6 UEVLD UNC13D UNC93B1 USP4 USP5 USP6 UVRAG VAMP4 VAMP7 VAMP8 VAPA VASN VAT1 VCAN VCP VIPAS39 VLDLR VMA12 VMA21 VMA22 VNN1 VPS11 VPS13A VPS13B VPS13C VPS16 VPS18 VPS26A VPS33A VPS33B VPS35 VPS36 VPS39 VPS41 VPS4A VPS4B VPS53 VPS54 VTI1B WASHC5 WDR11 WDR24 WDR41 WDR45B WDR48 WDR59 WDR81 ZFYVE16 ZFYVE26 ZKSCAN3 ZNRF1 ZNRF2

Column: Table_7.xlsx-Sheet_1-ID
Caption: Click here for additional data file
Genes (12): ABCA1 ATP6AP1 CLVS1 CPLX2 EPDR1 GPLD1 NSG2 PCDHGA3 PIGR SDC1 SLC7A5 TRPM2

Column: Table_5.xlsx-Sheet_1-Unnamed_0
Caption: Click here for additional data file
Genes (159): ABCA1 ABCA13 ABCA5 ABHD6 ACAN ADAM8 ADRB2 AHNAK ANK2 ANPEP AP1M2 AP1S1 AP1S3 APOB ARRB1 ARRDC3 ASS1 ATP6AP1 ATP6V0B ATP6V0D2 BBC3 BGN BIN1 BPI C3 CACNG4 CACNG5 CAT CD34 CEACAM6 CFTR CHGA CLCN4 CLU CLVS1 CLVS2 CP CPLX2 CRHBP CRYAB CSF3 CTSD CTSG CUBN CXCR2 CXCR4 CYB561 CYBRD1 DAB2 DCN DOC2A DPP4 DSN1 EEF1A2 EGF ELANE EPDR1 FABP5 FCER1A FFAR4 FMOD GFAP GGH GIMAP5 GLB1L3 GNAI1 GPC2 GPC3 GPC5 GPLD1 GPR137C GPR143 GPRASP1 GRIN2B HAP1 HOOK1 HRNR HYAL1 HYAL3 IFI30 IL4I1 KCNE1 KIT LAMP3 LAMP5 LAMTOR2 LHCGR LPCAT1 LRP1 LRRC8E LRRK2 MAP6 MGST1 MMD MPO MPZ NEU4 NR4A3 NSG1 NSG2 OCA2 OCIAD2 OCLN OGN OMD ORM2 PAX2 PCDHGA3 PCSK9 PCYOX1 PDE1C PGAP6 PIGR PLA2G10 PLA2G5 PLAAT3 PLD1 PRELP PRKN PRSS2 PTGDR PTGDS PYCARD RAB3A RAB7B RASGRP1 RNASE2 RNF128 ROCK2 RRAGD S100A7 SCN11A SDC1 SLC11A1 SLC17A9 SLC29A3 SLC2A6 SLC45A2 SLC7A14 SLC7A5 SNCA SPAAR SRPX STS STXBP2 TCN2 TINAGL1 TLR3 TMBIM1 TMEM74 TMEM79 TMEM97 TRIM29 TRPM2 TSPAN1 USP6 VCAN VLDLR WDR24
